Gene lists read by software from the paper's tables and supplementary files (Rummagene). Names were converted to human gene symbols, whatever the organism studied; row order is not kept.

Genes (10): HGF, VEGFA, IL7, IL10, IL6, IL23A, CXCL9, CCL2, CSF2, IL22
Column: CAS-108-1022-s001.docx-0-Unnamed_0
Caption: between patients with CR or PR (responders) and patients with progressive disease (non‐responders) (Table **S1**)  Table S1. Cytokine and chemokine measurements  Click here for additional data file

Paper: PMC5448619
